Gene lists read by software from the paper's tables and supplementary files (Rummagene). Names were converted to human gene symbols, whatever the organism studied; row order is not kept.

Genes (42): ADCY5, ADCY6, ADCY8, AKAP5, GCG, GLP1R, GNAS, GNB1, GNB2, GNB3, GNB4, GNB5, GNG10, GNG11, GNG12, GNG13, GNG2, GNG3, GNG4, GNG5, GNG7, GNG8, GNGT1, GNGT2, IQGAP1, ITPR1, ITPR2, ITPR3, KCNB1, KCNC2, KCNG2, KCNS3, PRKACA, PRKACB, PRKACG, PRKAR1A, PRKAR1B, PRKAR2A, PRKAR2B, RAP1A, RAPGEF3, RAPGEF4
Column: DataSheet1.docx-1-node

Paper: PMC11298396
